Paper: PMC6042247 (part 4 of 5)
Source: Rummagene, which extracts columns of genes from supplementary tables. Genes are given as human symbols even where the study used another organism, and not in the table's order.

Column: NIHMS966841-supplement-Sup_Table_2.xlsx-Gene_Sets-Unnamed_180
Caption: suite of ISC signature genes9 was down-regulated in GCs (Extended Data Fig. 2c–d and **Supplementary Table 2**)
Genes (10): ASAH1, CABLES1, CCT6A, CSNK1D, DIPK1A, ST6GALNAC2, STOM, SUPV3L1, TPH1, ZMAT3

Column: NIHMS966841-supplement-Sup_Table_2.xlsx-Gene_Sets-Unnamed_181
Caption: suite of ISC signature genes9 was down-regulated in GCs (Extended Data Fig. 2c–d and **Supplementary Table 2**)
Genes (5): ADD3, AHNAK, GRPEL1, REEP6, SLC9A9

Column: NIHMS966841-supplement-Sup_Table_2.xlsx-Gene_Sets-Unnamed_182
Caption: suite of ISC signature genes9 was down-regulated in GCs (Extended Data Fig. 2c–d and **Supplementary Table 2**)
Genes (6): ALDH6A1, CMBL, DYNLT3, KCNH3, KRT18, UBL7

Column: NIHMS966841-supplement-Sup_Table_2.xlsx-Gene_Sets-Unnamed_183
Caption: suite of ISC signature genes9 was down-regulated in GCs (Extended Data Fig. 2c–d and **Supplementary Table 2**)
Genes (5): ABCA3, CDKN2B, DAPK1, OAT, TSPAN1

Column: NIHMS966841-supplement-Sup_Table_2.xlsx-ENTEROCYTE_PROGENITOR_LATE_xl-PROBE
Caption: suite of ISC signature genes9 was down-regulated in GCs (Extended Data Fig. 2c–d and **Supplementary Table 2**)
Genes (38): ARHGEF39, AURKA, BIRC5, BUB1B, CCNA2, CCNB1, CCNB2, CDC20, CDC25C, CDCA3, CDKN2D, CDKN3, CENPA, CENPE, CKAP2L, CKAP5, CMC2, CNIH4, FBXL8, GPSM2, HMMR, ID1, KIF22, KIF23, KIF4A, KNSTRN, MAD2L1, MELK, NEK2, PIF1, PLK1, RBP7, SAPCD2, SPC24, SPC25, TACC3, TPX2, UBE2C

Column: NIHMS966841-supplement-Sup_Table_2.xlsx-ENTEROCYTE_xls-PROBE
Caption: suite of ISC signature genes9 was down-regulated in GCs (Extended Data Fig. 2c–d and **Supplementary Table 2**)
Genes (381): ABAT, ABCC2, ABCD3, ABCG2, ABCG5, ABCG8, ABHD3, ABHD6, ABR, ACAA2, ACAD11, ACADM, ACBD4, ACE, ACE2, ACOT11, ACOT9, ACOX1, ACP5, ACP6, ACSL5, ACTN4, ACY1, ADAMTSL5, ADGRG7, ADH4, ADIPOR2, ADTRP, AGMO, AGPAT2, AHNAK, ALAS1, ALDH18A1, ALDH1A1, ALDH1L1, ALDH9A1, ALDOB, ALPI, AMN, ANPEP, AP2A2, APOA1, APOA4, APOB, APOC3, APRT, AQP11, ARG2, ARHGAP26, ATP1A1, ATP6V0A2, BAIAP2L1, BCHE, BCL2L15, BCO2, BMP3, BPNT1, BTNL2, CASP1, CASP6, CASP7, CAST, CBLC, CCDC134, CCDC88C, CCL25, CCS, CD36, CDA, CDC42EP2, CDH17, CDKN2B, CEACAM20, CHCHD7, CHP2, CIDEB, CKB, CLCN2, CMBL, CNDP2, COBL, CORO2A, COX7A1, CRAT, CREB3L3, CST6, CTSS, CYB5B, CYB5R3, DAB1, DECR1, DGAT1, DGAT2, DGKQ, DHRS1, DHRS11, DLST, DNM1, DNPEP, DPEP1, DPYD, DQX1, DUSP12, EHHADH, EMP1, ENO1, ENPEP, ENTPD5, EPHA1, EPHX2, ERBB3, EXOC3L4, EZR, FAAH, FABP1, FAHD1, FAM234A, FAM3B, FAM78A, FARP2, FCGRT, FEZ2, FHIP1A, FMO4, FMO5, FRK, FRMD8, GALM, GALT, GCNT2, GDA, GGACT, GGT1, GNA11, GNG12, GNPDA1, GPD1, GPR155, GPT, GRAMD2B, GSDMD, GSTA1, GSTA4, GSTK1, GSTM3, GUCD1, HACL2, HADH, HADHA, HAGH, HDHD3, HECTD3, HKDC1, HNF4G, HPGD, HSD17B2, HSD17B4, HSD17B6, IDH1, IFNGR2, IGSF5, IGSF9, IL17RC, IL18, IRAK2, ITGA3, ITPK1, KBTBD11, KCNK5, KHK, KIFC3, KLC4, KRT20, LAD1, LCT, LGALS3, LIPE, LMBR1L, LPCAT3, LPGAT1, LRP1, LRRC19, LYPLA1, MAF, MALL, MAOA, MAOB, MCU, MDH2, MEP1A, MEP1B, MERTK, MGAM, MGAT4C, MIA2, MICAL2, MME, MNMIP1, MOCOS, MOGAT2, MPP1, MS4A10, MS4A18, MTTP, MVP, MYL12B, MYLK, MYO1D, MYO5B, MYO7A, NAALADL1, NAT8, NEK3, NET1, NIPSNAP3B, NKIRAS2, NLRP6, NPC1L1, NR1H3, NR1I3, OGDH, OPTN, OSGIN1, PAPSS2, PAQR7, PARP9, PCCB, PCSK5, PCYT1A, PDGFB, PEPD, PEX11A, PEX19, PFKFB4, PGD, PGM2, PHETA1, PHGR1, PIGQ, PLA2G12B, PLD1, PLIN3, PLPP1, PLS1, PM20D1, PPARGC1A, PPP1R14D, PRAP1, PRXL2B, PTDSS1, PTK6, PTPRH, PTTG1IP, PXDC1, RAB11FIP3, RAB17, RBP2, REEP6, REG3A, RETSAT, RFK, RHOD, RILP, RMDN3, RNF13, RUFY3, RXRA, S100G, SAR1B, SAT1, SCP2, SEC23A, SEMA4G, SFT2D2, SFXN1, SGPL1, SHPK, SIDT2, SLC11A2, SLC13A1, SLC15A1, SLC16A5, SLC18B1, SLC22A1, SLC23A2, SLC25A36, SLC25A37, SLC25A45, SLC26A3, SLC26A6, SLC27A4, SLC28A1, SLC2A2, SLC2A9, SLC31A1, SLC35F5, SLC37A4, SLC39A4, SLC39A5, SLC3A1, SLC3A2, SLC43A2, SLC46A1, SLC51A, SLC51B, SLC52A2, SLC5A1, SLC5A9, SLC6A4, SLC7A7, SLC7A8, SLC7A9, SLC9A2, SLC9A3, SMLR1, SMPDL3A, SNX13, SNX9, SOAT2, SOWAHA, SPHK1, SPINT1, SPNS2, SPSB1, SQOR, SRXN1, ST3GAL4, STOM, STX12, SULT1B1, SULT2B1, TAX1BP3, TBC1D14, TBC1D22A, TBC1D24, TCN2, TEP1, TFG, TGFBI, THNSL2, TICAM1, TKFC, TM4SF5, TM6SF2, TMEM106A, TMEM120A, TMEM135, TMEM139, TMEM230, TMEM236, TMEM252, TMEM253, TMEM37, TMEM41A, TMEM82, TMEM86A, TOB1, TOR1AIP2, TREH, TRIM31, TSC22D3, TSPAN15, TSTD1, TUBAL3, TXLNG, TXNDC17, UGDH, UGT1A1, UGT2A3, UPP1, URGCP, VAT1, VIPR1, VMP1, VWCE, XDH, XKR9, XPNPEP1, ZDHHC7, ZFYVE21, ZZEF1

Column: NIHMS966841-supplement-Sup_Table_2.xlsx-ENTEROENDOCRINE_xls-PROBE
Caption: suite of ISC signature genes9 was down-regulated in GCs (Extended Data Fig. 2c–d and **Supplementary Table 2**)
Genes (75): ACADSB, ADPRM, AKNA, ANXA6, APLP1, BAIAP3, BEX3, CACNA2D1, CBFA2T2, CCK, CDK2AP1, CELF3, CHD7, CHGB, CNOT6L, CPLX2, CTIF, DISP2, DOCK4, FABP5, FAM135A, FHIP1B, FOXA2, GATM, GFRA3, GHRL, GNG4, GOLIM4, GPX3, HNRNPH3, IDS, INSM1, ISL1, LHFPL2, MAGED1, MAML3, MAP1B, MAP3K15, MAPKBP1, MARCKS, MREG, MYT1, NCALD, NEUROD1, NEUROG3, PAM, PARP6, PAX6, PCSK1, PEG3, PHLDB2, PLXNB1, PRNP, PTPRN, RAB31, RASD1, RBFOX2, RFX6, RIMBP2, RPH3AL, RUFY2, SCARB1, SCG2, SCG3, SCGN, SPHKAP, SYT13, TAC1, TMEM106C, TMEM182, TOX3, TRIT1, VIM, VWA5B2, XPNPEP2

Column: NIHMS966841-supplement-Sup_Table_2.xlsx-GOBLET_xls-PROBE
Caption: suite of ISC signature genes9 was down-regulated in GCs (Extended Data Fig. 2c–d and **Supplementary Table 2**)
Genes (357): AACS, ADAM9, AGR2, ANG, ANK3, ANO7, ANXA3, APPL2, ARF4, ARFGAP1, ARFIP2, ARL1, ASNS, ASPH, ATF4, ATOH1, ATP2C2, B3GNT3, B3GNT5, B3GNT7, BACE2, BCAS1, BCAT2, BET1, BET1L, BHLHE40, BPNT2, BSCL2, C1GALT1, C1GALT1C1, C2CD2L, CALR, CAMSAP3, CANT1, CAPN7, CAPN9, CAPNS1, CBFA2T3, CCND3, CD9, CDK5RAP3, CGREF1, CHST4, CILK1, CLPTM1L, CLTB, CMPK1, CMTM7, COG3, COG6, COPB1, COPB2, COPG1, CPD, CREB3L1, CREB3L4, CRELD2, CSRP1, CYP51A1, DAP, DCBLD2, DDOST, DIPK1A, DNAJB11, DNAJC10, DNAJC3, EDEM1, EDEM2, EDEM3, EHD4, EIF2AK3, EIF2AK4, EIF4EBP1, ERGIC1, ERLN, ERN2, ETNK1, F2RL1, FAM114A1, FAM174B, FAM3C, FAM3D, FAR1, FCGBP, FGFR3, FHL1, FKBP11, FOXA3, FRY, FUT4, FUT8, FXYD3, FYRD1, GAL3ST2, GALE, GALK2, GALNT10, GALNT12, GALNT3, GALNT4, GALNT5, GALNT6, GALNT7, GCC2, GCNT3, GFI1, GFPT1, GFUS, GGCX, GMDS, GMPPA, GMPPB, GNE, GNPNAT1, GOLGA5, GOLGB1, GOLM1, GOLPH3L, GOLT1B, GORASP1, GORASP2, GPR180, GRK2, GSN, GUCA2A, GUK1, HDLBP, HERPUD1, HGFAC, HID1, HILPDA, HM13, HOMER2, HPD, HSP90B1, HSPA13, HSPA5, HYOU1, ICA1, IER3IP1, IFT20, IKBIP, ITGA2, JTB, KCNK6, KCTD14, KDELR2, KDELR3, KIF13A, KLF4, KLK1, KRTCAP2, LAMC2, LDAF1, LIPH, LITAF, LMAN1, LSS, MANF, MANSC1, MCF2L, MGAT3, MIA3, MKNK2, MLLT3, MLPH, MON1A, MORF4L2, MUC2, MYO5C, NAGA, NANS, NFKB2, NIPAL2, NUCB1, ODF2L, OSBPL2, OST4, OSTC, P2RX4, PARM1, PCK1, PCSK7, PCSK9, PDIA3, PDIA4, PDIA5, PDIA6, PDXDC1, PGM3, PLA2G10, PLAUR, PLLP, PLPP5, PMM2, PPIB, PRRC1, PTGER4, PYGB, PYROXD1, QSOX1, RAB27B, RAB3D, RAP1GAP, RASA4, RASEF, RASSF6, RCAN3, RELL1, REP15, RFC1, RPN1, RPN2, RRBP1, S100A14, S100A16, S100A6, SAMHD1, SAR1A, SCAMP1, SCIN, SCNN1A, SDF2L1, SEC16A, SEC22B, SEC23B, SEC23IP, SEC24D, SEC61A1, SEC61B, SEC61G, SEC62, SEL1L3, SELENOS, SERP1, SGSM3, SH3BGRL2, SH3BGRL3, SH3PXD2A, SIDT1, SIL1, SLC10A7, SLC12A8, SLC16A6, SLC17A9, SLC1A5, SLC22A15, SLC22A23, SLC30A7, SLC35A1, SLC35A2, SLC35C1, SLC37A1, SLC37A3, SLC38A10, SLC39A1, SLC39A11, SLC39A7, SLC41A2, SLC50A1, SLC66A3, SLC7A4, SLC9D1, SMIM14, SMIM3, SPATS2L, SPCS2, SPCS3, SPDEF, SPINK4, SPPL2A, SPRYD3, SRD5A1, SRM, SRP72, SRP9, SRPRA, SRPRB, SSR1, SSR2, SSR3, SSR4, ST3GAL1, ST3GAL6, STARD3NL, STK38L, STT3A, STX17, STX5, STXBP6, SYNGR2, SYNJ2, SYT7, SYTL2, SYTL4, SYVN1, TARS1, TBC1D30, TC2N, TDRD7, TFCP2L1, TFF3, TINAGL1, TLCD4, TLNRD1, TM9SF2, TM9SF3, TMBIM4, TMED2, TMED3, TMED9, TMEM123, TMEM165, TMEM183A, TMEM214, TMEM248, TMEM39A, TMEM63A, TMPRSS2, TMSB10, TNFAIP8, TNFRSF21, TNK2, TOM1L1, TOR3A, TPCN1, TPD52, TPSG1, TRABD, TRAM1, TSLIG3A, TSPAN1, TSPAN13, TST, TTC39A, TULP4, TVP23B, TXNDC11, TXNDC5, UAP1, UBA7, UFL1, UFSP2, UGGT1, UGP2, UTP11, VPS37C, WARS1, XBP1, YIF1B, YIPF3, YIPF5, YIPF6, ZBP1, ZBTB8A, ZC3H7A, ZG16

Column: NIHMS966841-supplement-Sup_Table_2.xlsx-MUNOZ_LGR5_SIGNATURE_xls-PROBE
Caption: suite of ISC signature genes9 was down-regulated in GCs (Extended Data Fig. 2c–d and **Supplementary Table 2**)
Genes (127): ACSM3, ADRA2A, AFAP1, AFAP1L1, AQP4, ARL4C, ASCL2, ATG16L2, ATM, AXIN2, CACHD1, CBX6, CC2D2A, CD320, CD44, CDC42EP1, CDCA7, CDK6, CDO1, CGNL1, CITED4, CLCA1, CLCA2, CLCA4, CLIC6, CNN3, CPN1, CTTNBP2, DACH1, DDB2, DYNC2H1, EMP2, EPHA4, EPHB3, ESAM, ESRRG, EVL, FARP1, FBXO21, FGFR4, FMNL2, FSTL1, FZD2, FZD7, GAS6, GKAP1, GLRX, GPLD1, GRAMD1A, GRB7, HUNK, IGFBP4, IL17RD, IMMP2L, KCNE3, KCNQ1, KLHL8, LARGE1, LCP1, LGR5, LIPT2, MAN2A2, MECOM, MEX3A, MPP3, MSI1, MYC, NAP1L1, NAPEPLD, NAV1, NOTCH1, OLFM4, PAICS, PHLDB2, PICALM, PLA2G4A, PLPP3, PLXNB1, POGK, PRELP, PRKD3, PSD3, PSRC1, PTPRO, PTPRS, RASA3, RGMB, RGS12, RNF32, RNF43, SCN2B, SEMA7A, SFRP5, SHISA2, SLC12A2, SLC19A2, SLC27A2, SLCO3A1, SMO, SMOC2, SNX10, SOAT1, SORBS2, SORCS2, SOX4, SOX9, SRL, TCAF2, TEAD2, TEX9, TFPI, TMEM209, TNFRSF19, TNS3, TRIM44, TTC21B, TTPA, TXNDC16, UTRN, VAV3, VDR, WDR35, WDR90, WWTR1, ZNF496, ZNRF3, ZRANB3

Column: NIHMS966841-supplement-Sup_Table_2.xlsx-MUSTATA_ADULT_ORGANOID_UPREGULA-PROBE
Caption: suite of ISC signature genes9 was down-regulated in GCs (Extended Data Fig. 2c–d and **Supplementary Table 2**)
Genes (120): ABCG5, ACP3, ADD3, AGMAT, ALDH1B1, ALDOB, AMN, ANGPT4, ANO9, ARSA, ASPG, ATP1A1, B2M, BACH1, BCL11A, BCL11B, BEND7, BHLHA15, CABLES1, CASP4, CD302, CDX1, CHCHD7, CHGB, CLCA4, CPS1, CTSS, DDIT3, DEFA3, DNMT3A, DPP4, DPYD, ESRRG, FBLN1, FBP1, GALNT6, GPD1, GREB1, GSTT1, GUCA2A, HADH, HDAC11, HEBP1, HKDC1, HOOK1, HUNK, IFITM2, IRF8, ITLN1, ITPKA, IVNS1ABP, KCNK5, KLHL22, LGR5, LRP4, MACROD1, ME2, MEGF9, MGAM, MLXIPL, MSRA, MYB, NAGS, NAT8, NCOA1, NEUROD1, NEUROG3, NR5A2, NRN1, OAT, OSBPL6, PDCD4, PDE3A, PDGFA, PDGFB, PDSS1, PFKFB3, PHYH, PIGR, PLBD1, PLCB3, PLPP1, PRLR, PRSS12, PSMB10, PSMB9, PYCARD, REG4, RGCC, RNF152, RORC, RUNDC3B, SAMHD1, SCT, SEMA5A, SEMA6D, SERINC3, SESN1, SGMS2, SLC12A8, SLC16A10, SLC16A12, SLC17A4, SLC22A1, SLC27A2, SLC2A2, SLC37A4, SLC39A5, SLC5A1, SLC6A4, SLIT2, SMOC2, SOAT2, SOCS2, TAC1, TMED6, TRIB3, TTC39C, VDR, VEGFA

Column: NIHMS966841-supplement-Sup_Table_2.xlsx-MUSTATA_FETAL_SPHEROID_UPREGULA-PROBE
Caption: suite of ISC signature genes9 was down-regulated in GCs (Extended Data Fig. 2c–d and **Supplementary Table 2**)
Genes (171): AAAS, ABCC4, ABCC5, ABHD4, ACSM3, ADAM9, AEN, AHNAK, AKAP13, AKR1B10, ALCAM, ANXA1, ANXA3, ANXA5, AP1S3, AQP5, ARHGEF3, ARL1, ARL4C, AVPI1, B9D1, BAIAP2, BASP1, BAX, BOK, BTG2, CAMSAP2, CAPN2, CAPN5, CCND1, CCND2, CCNG1, CCP110, CD14, CD44, CD55, CD68, CD99L2, CGNL1, CKAP2, CLU, CNN2, COL18A1, COL4A1, CTSH, CXCL16, DCXR, DDAH1, DYRK3, ECM1, ECSCR, EMP1, EMP2, ENAH, ENDOD1, EPHA4, EPN3, ERCC5, EXOC4, FABP5, FAM149A, FAR1, FBXW9, FKBP9, FLOT2, FMNL2, FOXQ1, FRMD6, FUT2, FXYD3, GADD45B, GATM, GCNT3, GJA1, GJB3, GLIPR1, GOLGA2, GPX2, GSN, GTSE1, GUSB, HSPA1B, ICA1, ICAM1, ID2, IER3, IL33, IL4R, ILDR1, INF2, ITGB4, KCNN4, KIFC3, KRT18, KRT23, KRT7, LAMC2, LAPTM5, LMNA, LY6S, MBOAT1, MDM2, MGAT4C, MLKL, MSANTD3, MSN, NIBAN2, NR1I4, OSBPL5, P2RY2, P2RY6, PAQR8, PDLIM7, PDRG1, PHLDA2, PIR, PLAUR, PLK2, PMEPA1, PMM1, PPIC, PPL, PRKAR1A, PSRC1, PTP4A3, RAB11FIP5, RAB15, RAB27B, RBMS1, RDH10, RGS19, RHOD, RPS19, S100A11, S100A14, S100A16, S100A6, SCMH1, SERPINB5, SERPINH1, SGCB, SH3BGRL2, SH3KBP1, SLC19A2, SLC39A10, SLC44A2, SLC45A3, SLC60A1, SLCO4A1, SORL1, SPP1, SUOX, TBC1D2, TEAD4, TIMP2, TINAGL1, TMEM43, TNFAIP8, TNFRSF10B, TNS4, TPM2, TSPAN4, TSPAN6, TUBB6, USP46, VANGL1, VNN1, WFDC2, WTIP, WWTR1, ZMAT3

Column: NIHMS966841-supplement-Sup_Table_2.xlsx-PANETH_xls-PROBE
Caption: suite of ISC signature genes9 was down-regulated in GCs (Extended Data Fig. 2c–d and **Supplementary Table 2**)
Genes (22): ACOX2, ACVR1C, ANGPT4, APOC2, CLPS, DEFA3, DEFA5, FGFRL1, GGH, HABP2, ITLN1, LAMB1, MMP7, PLA2G2A, PLA2G2F, PNLIPRP1, PNLIPRP2, REG4, SLC1A4, SLC30A2, TENT5C, THBS1

Column: NIHMS966841-supplement-Sup_Table_2.xlsx-STEM_xls-PROBE
Caption: suite of ISC signature genes9 was down-regulated in GCs (Extended Data Fig. 2c–d and **Supplementary Table 2**)
Genes (98): AFAP1L1, APP, AQP1, AQP4, ARHGEF26, ARID5B, ASCL2, AXIN2, CD14, CD44, CD74, CD81, CDCA7, CDK6, CDO1, CLCA2, CLCA4, CLIC6, CSAD, CTTNBP2, DTX4, EFNA4, EPN3, ESRRG, ETFBKMT, ETV6, FAM13A, FSTL1, GRB7, HMGCS2, HTR4, IFITM3, IGFBP4, IMMP2L, IRF2BP2, ITGA1, JAML, JUN, KCNQ1, LAMB3, LANCL1, LCP1, LGR5, LRIG1, LRP4, MECOM, MFGE8, MYO9A, NAP1L1, NFIA, NFIB, NGEF, NOXA1, NR2E3, NRG4, NRN1, OLFM4, PDGFA, PDXK, PHGDH, PHLPP1, PLS3, PRELP, RASSF5, RGCC, RGMB, RGS12, RIN2, RNF32, RNF43, SCN2B, SDC4, SDSL, SESN3, SH3RF1, SHISA2, SIPA1L1, SLC12A2, SLC14A1, SLC16A13, SLC19A2, SLC1A2, SLC27A2, SMOC2, SOAT1, SORBS2, TCAF2, TGIF1, TIFA, TNFRSF19, TNS3, UROD, VDR, WEE1, YAP1, ZBTB38, ZFP36L1, ZNRF3

Column: NIHMS966841-supplement-Sup_Table_2.xlsx-TUFT_xls-PROBE
Caption: suite of ISC signature genes9 was down-regulated in GCs (Extended Data Fig. 2c–d and **Supplementary Table 2**)
Genes (359): ABCA3, ABCC3, ABHD16A, ABHD2, ABHD5, ACACB, ACOT7, ACSL4, ACSS2, ADH1A, AFDN, AKR1B10, ALDH2, ALDH3A2, ALKBH7, ALOX5, ALOX5AP, ANGEL1, ANKRD12, ANXA11, ANXA4, AP1S2, APOBEC1, ARAP2, ARF3, ARHGAP8, ARHGEF2, ARHGEF28, ARL5A, ARMCX1, ARPC5, ASAH1, ATAT1, ATF7IP, ATP13A2, ATP2A3, ATP6AP1, ATP6V1D, ATP8A1, ATXN1, AVIL, B4GALT4, B4GALT5, BASP1, BCL2L14, BICD1, BMP2, BMX, BPGM, BRMS1, BUB3, C2, CABLES2, CACHD1, CALML4, CAMK2B, CAMKK2, CAMTA2, CAP1, CAPG, CARD10, CASP3, CBLB, CBR3, CCDC28B, CCDC68, CCNJ, CD24, CD47, CDC42SE1, CDHR5, CDKN1A, CHDH, CHN2, CKAP4, CLIC4, CLMN, CMIP, COPRS, CPEB4, CPM, CPNE3, CROT, CSK, CYRIA, CYRIB, CYSTM1, DAPP1, DCLK1, DCP1B, DDAH1, DESI1, DPYSL2, DSP, DTNB, DVL1, EEF2K, EHF, EML3, ENC1, ENPP4, EPHA4, ERO1B, ESPN, ESYT1, ETHE1, EXPH5, FAM117B, FAM171A1, FAM221A, FBXO25, FES, FN1, FNBP1, FRYL, FUT2, FYB1, GABARAPL2, GADD45A, GALK1, GDE1, GGA2, GIMAP1, GIMAP5, GMIP, GNAI2, GPCPD1, GPRC5A, GPRC5C, GRAMD1C, GYG1, GYS1, HACD3, HAP1, HCK, HDAC6, HEBP1, HIVEP2, HK1, HPGDS, HSBP1, HSF2, HSPA4L, IFNAR2, IFT25, IL13RA1, IL17RB, IL4R, ILDR1, INPP5B, INPP5D, INPP5J, IQSEC1, IRAG2, ITPR2, JARID2, JMY, KALRN, KCTD12, KCTD13, KDM4A, KIF21B, KIT, KLF3, KLF6, KLHL28, KRT18, KRT23, LCA5, LIMA1, LIMD2, LMAN2L, LMBR1, LMF1, LMTK2, LPCAT4, LRRC42, LYN, LZTS2, MADD, MAN2A1, MAP4K4, MATK, MGST3, MICAL1, MICAL3, MINDY3, MOCS2, MORF4L1, MOV10, MSI2, MTMR11, MYADM, MYO1B, MYO6, MYRFL, MYZAP, NARF, NAV2, NCF2, NDUFAF3, NEK7, NFATC1, NPTN, NRBP2, NSF, NSFL1C, NT5C3A, NUDT14, OSBPL3, OTUD7B, PACS2, PALLD, PDCL, PDE6D, PDE9A, PDPK1, PFKFB3, PGM2L1, PHLDA1, PIGC, PIK3CG, PIK3R3, PIK3R5, PIM3, PIP5K1B, PKP1, PLA2G4A, PLAAT3, PLCB2, PLCG2, PLD2, PLEKHG5, PLEKHO2, PLK2, PNPLA6, POU2F3, PPARG, PPP1R3B, PPP3CA, PPT1, PRCP, PROX1, PRR15, PSD3, PSTPIP2, PTGS1, PTPN18, PTPN6, PTPRA, PTPRC, PTPRJ, PYGL, RAB5B, RABGAP1, RABGAP1L, RAC2, RBM38, RDX, REEP5, RGL2, RGS13, RGS19, RGS2, RHBDF1, RHOC, RHOG, RILPL2, RIT1, RMDN1, RMND5A, RUNX1, S100A1, S100A11, SAMD9L, SEC14L1, SFXN3, SH2D7, SHKBP1, SIAE, SIK1, SIRT5, SKAP2, SLC25A12, SLC26A2, SLC27A1, SLC4A2, SLC4A7, SLCO4A1, SMTN, SMUG1, SNRNP25, SOCS1, SORT1, SOX9, SPIB, SPIRE2, SSX2IP, ST18, STARD5, STAT2, STK38, STK40, STOX2, STRADA, STRIP2, STX3, SUCO, SUFU, SVBP, SVIL, TBC1D1, TBCB, TCTA, TEAD1, TIPARP, TLCD3A, TLE3, TM4SF4, TMEM141, TMEM160, TMEM176A, TMEM176B, TMEM245, TMEM38B, TMEM45B, TMEM51, TMEM65, TMEM9, TNFAIP3, TOR4A, TRAK1, TRIB2, TRIM40, TRPM5, TSPAN6, TTLL10, TTLL7, TUBA1A, TXNDC16, UBE2J1, UBL7, UBTD1, UNC5B, USP49, USPL1, VAMP8, VAV1, VDAC3, VPS53, WDR7, WNK2, YPEL2, ZBTB41, ZDHHC17, ZFHX3, ZFTRAF1, ZMIZ1, ZNF512B

Column: NIHMS966841-supplement-Sup_Table_2.xlsx-HALLMARK_ADIPOGENESIS_xls-PROBE
Caption: suite of ISC signature genes9 was down-regulated in GCs (Extended Data Fig. 2c–d and **Supplementary Table 2**)
Genes (158): ABCB8, ACAA2, ACADL, ACADM, ACADS, ACLY, ACO2, ACOX1, ADCY6, ADIPOR2, AGPAT3, AK2, ALDH2, ALDOA, ANGPTL4, APLP2, APOE, ARAF, ARL4A, ATP1B3, ATP5PO, BAZ2A, BCKDHA, BCL2L13, BCL6, CAT, CAVIN1, CCNG2, CD151, CD302, CD36, CDKN2C, CHUK, CMBL, COL4A1, COQ3, COQ5, COQ9, COX6A1, COX7B, COX8A, CPT2, CRAT, CS, CYC1, CYP4B1, DBT, DDT, DECR1, DGAT1, DHCR7, DHRS7, DHRS7B, DLAT, DLD, DNAJB9, DNAJC15, ECH1, ECHS1, ELOVL6, EPHX2, ESRRA, ETFB, FAH, FZD4, G3BP2, GADD45A, GBE1, GHITM, GPAM, GPAT4, GPD2, GPHN, GPX3, GPX4, GRPEL1, HADH, HIBCH, IDH1, IDH3A, IDH3G, IFNGR1, IMMT, ITIH5, ITSN1, JAGN1, LAMA4, LIPE, LPL, MAP4K3, MCCC1, MDH2, ME1, MGST3, MIGA2, MRPL15, MTCH2, MYLK, NDUFA5, NDUFAB1, NDUFB7, NDUFS3, NKIRAS1, NMT1, PDCD4, PEMT, PEX14, PFKFB3, PFKL, PGM1, PHLDB1, PHYH, PIM3, POR, PPARG, PPM1B, PPP1R15B, PRDX3, PREB, PTCD3, QDPR, REEP5, REEP6, RETSAT, RIOK3, RNF11, RREB1, RTN3, SAMM50, SCARB1, SCP2, SDHB, SDHC, SLC19A1, SLC1A5, SLC25A1, SLC25A10, SLC27A1, SLC5A6, SLC66A3, SOD1, SQOR, STAT5A, STOM, SUCLG1, TALDO1, TANK, TKT, TOB1, TST, UBC, UBQLN1, UCK1, UCP2, UQCRC1, UQCRQ, VEGFB, YWHAG

Column: NIHMS966841-supplement-Sup_Table_2.xlsx-HALLMARK_ALLOGRAFT_REJECTION_xl-PROBE
Caption: suite of ISC signature genes9 was down-regulated in GCs (Extended Data Fig. 2c–d and **Supplementary Table 2**)
Genes (81): AARS1, ABCE1, ABI1, ACHE, ACVR2A, AKT1, B2M, BCL10, BCL3, BRCA1, CAPG, CCND2, CCND3, CD47, CD74, CSF1, CSK, CTSS, CXCL9, DARS1, DEGS1, DYRK3, EGFR, EIF4G3, EIF5A, ELF4, ETS1, FAS, FGR, FLNA, FYB1, GALNT1, GBP2, GLMN, HIF1A, ICAM1, IFNAR2, IFNGR1, IFNGR2, IKBKB, IL15, IL18, INHBB, IRF7, IRF8, ITGB2, JAK2, LIF, LY75, LYN, MAP3K7, MRPL3, MTIF2, NCK1, NME1, NPM1, PSMB10, PTPN6, PTPRC, RARS1, RIPK2, RPL39, RPL9, RPS19, RPS9, SOCS1, SOCS5, STAB1, STAT1, TAP1, TAP2, TAPBP, TLR1, TLR2, TLR3, TNF, TPD52, TRAF2, UBE2D1, UBE2N, WARS1

Column: NIHMS966841-supplement-Sup_Table_2.xlsx-HALLMARK_ANGIOGENESIS_xls-PROBE
Caption: suite of ISC signature genes9 was down-regulated in GCs (Extended Data Fig. 2c–d and **Supplementary Table 2**)
Genes (18): APP, CCND2, COL3A1, COL5A2, FGFR1, FSTL1, ITGAV, JAG1, LPL, LRPAP1, NRP1, PDGFA, PGLYRP1, PTK2, SLCO2A1, SPP1, TNFRSF21, VAV2

Column: NIHMS966841-supplement-Sup_Table_2.xlsx-HALLMARK_APICAL_JUNCTION_xls-PROBE
Caption: suite of ISC signature genes9 was down-regulated in GCs (Extended Data Fig. 2c–d and **Supplementary Table 2**)
Genes (113): ACTA1, ACTB, ACTC1, ACTG1, ACTN1, ACTN4, ADAM15, ADAM9, AKT2, AMIGO1, ARPC2, B4GALT1, BAIAP2, BMP1, CAP1, CD274, CD276, CDH1, CDK8, CLDN15, CLDN4, CLDN7, CNN2, COL9A1, CRAT, CRB3, CTNNA1, CTNND1, CX3CL1, DHX16, DLG1, EGFR, EVL, EXOC4, FSCN1, FYB1, GNAI2, GRB7, GTF2F1, HADH, HRAS, ICAM1, IKBKG, INPPL1, INSIG1, ITGA10, ITGA2, ITGA3, ITGB1, ITGB4, JUP, LAMB3, LAMC2, LDLRAP1, LIMA1, MAP3K20, MAP4K2, MAPK13, MAPK14, MPZL1, MSN, MVD, MYH10, MYH9, NECTIN1, NECTIN2, NECTIN3, NF1, NF2, NFASC, NHERF4, NLGN2, NRAP, PALS1, PARVA, PBX2, PCDH1, PFN1, PIK3CB, PIK3R3, PKD1, PLCG1, PTEN, PTK2, PTPRC, RAC2, RASA1, RHOF, RRAS, RSU1, SDC3, SHC1, SHROOM2, SIRPA, SKAP2, SLIT2, SRC, SYK, SYMPK, TAOK2, TGFBI, TIAL1, TJP1, TSC1, TSPAN4, TUBG1, VASP, VAV2, VCL, WASL, WNK4, YWHAH, ZYX

Column: NIHMS966841-supplement-Sup_Table_2.xlsx-HALLMARK_APICAL_SURFACE_xls-PROBE
Caption: suite of ISC signature genes9 was down-regulated in GCs (Extended Data Fig. 2c–d and **Supplementary Table 2**)
Genes (21): ADAM10, ADIPOR2, AKAP7, APP, ATP8B1, B4GALT1, BRCA1, CROCC, CX3CL1, DCBLD2, EPHB4, FLOT2, GHRL, GSTM3, LYN, NCOA6, PCSK9, PLAUR, RTN4RL1, SHROOM2, SULF2

Column: NIHMS966841-supplement-Sup_Table_2.xlsx-HALLMARK_BILE_ACID_METABOLISM_x-PROBE
Caption: suite of ISC signature genes9 was down-regulated in GCs (Extended Data Fig. 2c–d and **Supplementary Table 2**)
Genes (75): ABCA2, ABCA3, ABCD1, ABCD3, ABCG8, ACSL1, ACSL5, ALDH1A1, ALDH9A1, AMACR, APOA1, ATXN1, BCAR3, CAT, CROT, CYP27A1, CYP39A1, DHCR24, EPHX2, FADS1, FADS2, FDXR, GCLM, GNPAT, GSTK1, HACL1, HSD17B4, HSD17B6, HSD3B7, IDH1, IDH2, IDI1, ISOC1, LIPE, MLYCD, NEDD4, NPC1, NR1H4, NR1I2, NR3C2, NUDT12, OPTN, PAOX, PECR, PEX1, PEX11A, PEX11G, PEX12, PEX13, PEX16, PEX19, PEX26, PEX6, PEX7, PFKM, PHYH, PIPOX, PNPLA8, PRDX5, PXMP2, RBP1, RETSAT, RXRA, SCP2, SLC23A2, SLC27A2, SLC29A1, SLC35B2, SLC67A1, SOAT2, SOD1, SULT1B1, SULT2B1, TFCP2L1, TTR

Column: NIHMS966841-supplement-Sup_Table_2.xlsx-HALLMARK_CHOLESTEROL_HOMEOSTASI-PROBE
Caption: suite of ISC signature genes9 was down-regulated in GCs (Extended Data Fig. 2c–d and **Supplementary Table 2**)
Genes (64): ABCA2, ACAT2, ACSS2, ACTG1, ADH4, ALCAM, ALDOC, ANTXR2, ANXA13, ANXA5, ATF3, ATF5, ATXN2, CBS, CD9, CHKA, CLU, CPEB2, CTNNB1, CXCL16, DHCR7, EBP, ECH1, ERRFI1, ETHE1, FABP5, FADS2, FASN, FBXO6, FDFT1, FDPS, GSTM2, GUSB, HMGCR, HMGCS1, HSD17B7, IDI1, JAG1, LDLR, LGALS3, LGMN, LPL, LSS, MAL2, MVD, MVK, NFIL3, NSDHL, PCYT2, PDK3, PLAUR, PLSCR1, PMVK, PNRC1, PPARG, S100A11, SEMA3B, SQLE, SREBF2, STARD4, TM7SF2, TMEM97, TNFRSF12A, TRIB3

Column: NIHMS966841-supplement-Sup_Table_2.xlsx-HALLMARK_COAGULATION_xls-PROBE
Caption: suite of ISC signature genes9 was down-regulated in GCs (Extended Data Fig. 2c–d and **Supplementary Table 2**)
Genes (59): ACOX2, ADAM9, ANG, ANXA1, APOA1, APOC2, APOC3, ARF4, BMP1, CAPN2, CAPN5, CASP9, CD9, CFB, CFI, CLU, CPN1, CSRP1, CTSB, CTSH, CTSO, DPP4, DUSP6, FN1, FURIN, GDA, GNB2, GNG12, GSN, HMGCS2, HNF4A, ITGA2, KLF7, LAMP2, LGMN, LRP1, LTA4H, MAFF, MEP1A, MMP14, MMP15, MMP7, P2RY1, PEF1, PREP, PROS1, RABIF, RAC1, RAPGEF3, RGN, S100A1, S100A13, SERPING1, SIRT2, SPARC, THBS1, TIMP3, USP11, WDR1

Column: NIHMS966841-supplement-Sup_Table_2.xlsx-HALLMARK_COMPLEMENT_xls-PROBE
Caption: suite of ISC signature genes9 was down-regulated in GCs (Extended Data Fig. 2c–d and **Supplementary Table 2**)
Genes (110): ADAM9, AKAP10, ANG, ANXA5, APOA4, ATOX1, BRPF3, C1QC, CALM1, CALM3, CASP1, CASP3, CASP4, CASP7, CASP9, CBLB, CD36, CD55, CDA, CEBPB, CFB, CLU, CP, CPM, CSRP1, CTSB, CTSC, CTSD, CTSH, CTSO, CTSS, DOCK4, DOCK9, DPP4, DUSP5, DUSP6, DYRK2, EHD1, FDX1, FN1, GCA, GMFB, GNAI2, GNAI3, GNB2, GNG2, GPD2, GRB2, HNF4A, HSPA1A, HSPA5, IRF1, IRF2, IRF7, ITGAM, JAK2, KIF2A, KLK1, LAMP2, LAP3, LGALS3, LGMN, LIPA, LRP1, LTA4H, LTF, LYN, MAFF, ME1, MMP12, MMP14, MMP15, NOTCH4, PCSK9, PFN1, PIK3CA, PIK3CG, PIK3R5, PIM1, PLA2G4A, PLAUR, PLSCR1, PPP2CB, PPP4C, PRCP, PRDM4, PREP, PRKCD, PSEN1, PSMB9, RABIF, RAF1, RBSN, RCE1, RHOG, RNF4, S100A13, SCG3, SERPING1, SH2B3, SIRT6, SRC, TIMP2, TNFAIP3, USP14, USP15, USP16, USP8, VCPIP1, XPNPEP1

Column: NIHMS966841-supplement-Sup_Table_2.xlsx-HALLMARK_DNA_REPAIR_xls-PROBE
Caption: suite of ISC signature genes9 was down-regulated in GCs (Extended Data Fig. 2c–d and **Supplementary Table 2**)
Genes (125): AAAS, ADA, ADCY6, ADRM1, AK3, APRT, ARL6IP1, BCAP31, BOLA2, BRF2, CANT1, CDA, CETN2, COX17, CSTF3, DAD1, DCTN4, DDB1, DDB2, DGCR8, DGUOK, DUT, EDF1, EIF1B, ELL, ELOA, ERCC1, ERCC2, ERCC3, ERCC4, ERCC5, ERCC8, FEN1, GMPR2, GPX4, GSDME, GTF2A2, GTF2B, GTF2F1, GTF2H1, GTF2H3, GTF2H5, GTF3C5, GUK1, IMPDH2, ITPA, LIG1, MPG, MRPL40, NCBP2, NFX1, NME1, NME4, NT5C, NT5C3A, NUDT21, NUDT9, PCNA, PDE4B, POLA1, POLA2, POLB, POLD1, POLD3, POLD4, POLE4, POLH, POLL, POLR1C, POLR1D, POLR1H, POLR2A, POLR2C, POLR2D, POLR2E, POLR2F, POLR2G, POLR2H, POLR2I, POLR2J, POLR2K, POLR3C, POLR3GL, POM121, PRIM1, RAD51, RAD52, RAE1, RALA, RBX1, REV3L, RFC2, RFC3, RFC4, RFC5, RNMT, RPA2, RPA3, RRM2B, SAC3D1, SDCBP, SEC61A1, SF3A3, SMAD5, SNAPC4, SNAPC5, SSRP1, STX3, SURF1, TAF10, TAF12, TAF13, TAF1C, TAF6, TARBP2, TK2, TMED2, TSG101, TYMS, UMPS, UPF3B, USP11, VPS37B, XPC, ZWINT

Column: NIHMS966841-supplement-Sup_Table_2.xlsx-HALLMARK_E2F_TARGETS_xls-PROBE
Caption: suite of ISC signature genes9 was down-regulated in GCs (Extended Data Fig. 2c–d and **Supplementary Table 2**)
Genes (171): AK2, ANP32E, ASF1A, ASF1B, ATAD2, AURKA, AURKB, BARD1, BIRC5, BRCA1, BRCA2, BRMS1L, BUB1B, CBX5, CCNB2, CCNE1, CDC20, CDC25A, CDC25B, CDCA3, CDCA8, CDK4, CDKN1A, CDKN1B, CDKN2C, CDKN3, CENPE, CENPM, CHEK1, CHEK2, CIT, CKS1B, CKS2, CNOT9, CSE1L, CTCF, CTPS1, DCK, DCLRE1B, DEK, DNMT1, DONSON, DUT, E2F8, EED, EIF2S1, ESPL1, EXOSC8, EZH2, FASTKD4, GINS1, GINS3, GINS4, GSPT1, H2AX, H2AZ1, HELLS, HMGA1, HMGB2, HMGB3, HMMR, HUS1, ILF3, ING3, IPO7, JPT1, KIF22, KIF2C, KPNA2, LBR, LIG1, LMNB1, LYAR, MAD2L1, MCM2, MCM3, MCM4, MCM5, MCM6, MCM7, MELK, MKI67, MLH1, MRE11, MSH2, MTHFD2, MXD3, MYBL2, MYC, NAP1L1, NASP, NBN, NCAPD2, NME1, NOLC1, NUDT21, NUP107, NUP153, NUP205, PA2G4, PAICS, PCNA, PHF5A, PLK1, PLK4, PMS2, PNN, POLA2, POLD1, POLD2, POLD3, POLE, POLE4, POP7, PPM1D, PPP1R8, PRDX4, PRKDC, PRPS1, PSIP1, PSMC3IP, PTTG1, RACGAP1, RAD1, RAD21, RAD50, RAD51AP1, RAD51C, RAN, RANBP1, RBBP7, RFC1, RFC2, RFC3, RNASEH2A, RPA1, RPA2, RPA3, RRM2, SHMT1, SLBP, SMC1A, SMC3, SMC4, SMC6, SNRPB, SPAG5, SSRP1, STAG1, STMN1, SUV39H1, SYNCRIP, TACC3, TCF19, TFRC, TIMELESS, TIPIN, TK1, TMPO, TOP2A, TRIP13, TUBG1, UBE2S, UBE2T, UNG, USP1, WDR90, WEE1, XPO1, XRCC6, ZW10

Column: NIHMS966841-supplement-Sup_Table_2.xlsx-HALLMARK_EPITHELIAL_MESENCHYMAL-PROBE
Caption: suite of ISC signature genes9 was down-regulated in GCs (Extended Data Fig. 2c–d and **Supplementary Table 2**)
Genes (93): ACTA2, ANPEP, APLP1, AREG, BASP1, BGN, BMP1, CALD1, CALU, CAP2, CAPG, CCN1, CD44, COL11A1, COL1A1, COL1A2, COL3A1, COL4A1, COL5A2, COPA, DST, ECM1, EFEMP2, FAS, FBLN1, FBLN2, FLNA, FN1, FSTL1, FUCA1, GADD45A, GADD45B, GEM, GJA1, GLIPR1, ID2, IGFBP2, IGFBP4, IL15, ITGA2, ITGA5, ITGAV, ITGB1, ITGB5, JUN, LAMC1, LAMC2, LGALS1, LRP1, MATN2, MCM7, MGP, MMP14, MYLK, NID2, NOTCH2, PLAUR, PLOD1, PLOD2, PLOD3, PMP22, PPIB, PRSS2, PTHLH, PVR, RGS4, RHOB, SAT1, SCG2, SDC1, SDC4, SERPINE2, SERPINH1, SFRP1, SGCB, SLC6A8, SLIT2, SPARC, SPP1, TAGLN, TGFBI, TGM2, THBS1, TIMP3, TNC, TNFAIP3, TNFRSF12A, TPM1, TPM2, TPM4, VEGFC, VIM, WIPF1

Column: NIHMS966841-supplement-Sup_Table_2.xlsx-HALLMARK_FATTY_ACID_METABOLISM-PROBE
Caption: suite of ISC signature genes9 was down-regulated in GCs (Extended Data Fig. 2c–d and **Supplementary Table 2**)
Genes (122): ACAA2, ACADL, ACADM, ACADS, ACADVL, ACAT2, ACO2, ACOT2, ACOT8, ACOX1, ACSL1, ACSL4, ACSL5, ACSM3, ACSS1, ADIPOR2, ADSL, ALAD, ALDH1A1, ALDH3A2, ALDH9A1, ALDOA, APEX1, AUH, BCKDHB, BLVRA, BPHL, CBR1, CBR3, CD36, CEL, CPOX, CPT1A, CPT2, CRAT, CYP1A1, D2HGDH, DECR1, DHCR24, DLD, DLST, ECH1, ECHS1, EHHADH, ELOVL5, ENO3, EPHX1, ERP29, ETFDH, FABP1, FABP2, FASN, FMO1, GABARAPL1, GCDH, GLUL, GPD1, GPD2, GRHPR, GSTZ1, H2AZ1, HADH, HADHB, HCCS, HIBCH, HMGCL, HMGCS1, HMGCS2, HPGD, HSD17B4, HSD17B7, HSDL2, HSP90AA1, HSPH1, IDH1, IDH3B, IDH3G, IDI1, KMT5A, LDHA, LGALS1, MAOA, MCEE, MDH1, MDH2, ME1, METAP1, MIF, MIX23, MLYCD, NBN, NCAPH2, NSDHL, ODC1, PCBD1, PDHA1, PDHB, PPARA, PRDX6, PSME1, PTPRG, PTS, RAP1GDS1, RDH11, REEP6, RETSAT, S100A10, SDHA, SDHC, SDHD, SERINC1, SLC22A5, SMS, SUCLA2, SUCLG1, SUCLG2, UBE2L6, UGDH, UROD, UROS, VNN1, YWHAH

Column: NIHMS966841-supplement-Sup_Table_2.xlsx-HALLMARK_G2M_CHECKPOINT_xls-PROBE
Caption: suite of ISC signature genes9 was down-regulated in GCs (Extended Data Fig. 2c–d and **Supplementary Table 2**)
Genes (172): ABL1, AMD1, ARID4A, ATF5, ATRX, AURKA, AURKB, BARD1, BCL3, BIRC5, BRCA2, BUB1, BUB3, CASP8AP2, CBX1, CCNA2, CCNB2, CCND1, CCNF, CCNT1, CDC20, CDC25A, CDC25B, CDC27, CDC6, CDC7, CDK4, CDKN1B, CDKN2C, CDKN3, CENPA, CENPE, CENPF, CHAF1A, CHEK1, CKS1B, CKS2, CTCF, CUL1, CUL3, CUL4A, CUL5, DBF4, DKC1, DMD, DR1, DTYMK, E2F1, E2F2, E2F3, E2F4, ESPL1, EWSR1, EXO1, EZH2, FANCC, FBXO5, GINS2, GSPT1, H2AX, H2AZ1, H2AZ2, HIF1A, HIRA, HMGA1, HMGB3, HMGN2, HMMR, HSPA8, HUS1, ILF3, INCENP, JPT1, KATNA1, KIF11, KIF15, KIF22, KIF23, KIF2C, KIF5B, KMT5A, KNL1, KPNA2, KPNB1, LBR, LIG3, LMNB1, MAD2L1, MAP3K20, MAPK14, MARCKS, MCM2, MCM3, MCM5, MCM6, MEIS2, MKI67, MNAT1, MTF2, MYBL2, MYC, NASP, NEK2, NOLC1, NOTCH2, NSD2, NUCLEOLIN, NUMA1, NUP50, NUP98, NUSAP1, ODC1, ODF2, PAFAH1B1, PBK, PLK1, PLK4, PML, POLA2, POLE, POLQ, PRC1, PRMT5, PRP4K, PTTG1, PURA, RACGAP1, RAD21, RAD23B, RAD54L, RASAL2, RBL1, RBM14, RPA2, RPS6KA5, SAP30, SFPQ, SLC12A2, SLC38A1, SLC7A1, SLC7A5, SMAD3, SMARCC1, SMC1A, SMC2, SMC4, SNRPD1, SQLE, SS18, STAG1, STIL, STMN1, SUV39H1, SYNCRIP, TACC3, TFDP1, TLE3, TMPO, TNPO2, TOP1, TOP2A, TPX2, TRAIP, TROAP, TTK, UBE2C, UBE2S, UCK2, UPF1, WRN, XPO1, YTHDC1
